Paper: PMC2657003 (part 2 of 3)
Gene lists read by software from the paper's tables and supplementary files (Rummagene). Names were converted to human gene symbols, whatever the organism studied; row order is not kept.

Column: pgen.1000414.s005.xls-Y2H_SEARCH_INFO-Unnamed_7
Caption: and prey cDNA libraries were made using poly(A)+ RNA prepared from human tissues (see **Table S5**)  Yeast 2-hybrid screening data.(11.69 MB XLS)  Click here for additional data file
Genes (1174): AASS, ABCC5, ABLIM1, ABLIM2, ABR, ABRAXAS2, ACAA2, ACKR3, ACO2, ACOX2, ACTB, ACTG1, ACTN2, ADAM15, ADAM23, ADD3, ADGRL1, ADGRL3, ADRM1, AFDN, AGPAT1, AGRN, AKAP12, AKAP13, AKAP5, AKAP9, AKT1, AKT2, AKT3, ALB, ALDH3A2, ALDH6A1, ALDOC, ALG3, AMT, ANK2, ANKHD1, ANKRD11, ANKRD12, ANKRD17, ANKRD24, ANKRD6, ANP32A, ANP32B, ANP32E, ANXA2, AOX1, AP2B1, AP3D1, APBA1, APBA2, APC, API5, APLP1, APLP2, APOB, APOE, APOL2, APOL6, APP, APPL1, APPL2, ARF3, ARFGAP2, ARFIP1, ARHGAP21, ARHGAP32, ARHGAP35, ARHGEF1, ARHGEF11, ARHGEF12, ARHGEF18, ARHGEF3, ARID1A, ARNT2, ARRB2, ASAP2, ASPH, ATIC, ATN1, ATP1A1, ATP1A2, ATP1A3, ATP5F1A, ATP5PB, ATP5PF, ATP6V0A1, ATP6V0C, ATP6V1E1, ATP6V1H, ATP9A, ATRN, ATRX, ATXN1, ATXN3, AXIN2, BAG1, BAG6, BASP1, BCAS1, BCL2L1, BCOR, BDH2, BDP1, BECN1, BFSP1, BHLHE40, BHLHE41, BICD1, BICRAL, BIN1, BIRC3, BMPR1A, BRD1, BRD10, BRD4, BRPF1, BRPF3, BSN, BTF3, C1QBP, C1S, C4A, C5AR1, C8orf34, CA11, CABYR, CACNA1A, CADPS, CADPS2, CALCOCO2, CALD1, CALM1, CALM2, CALM3, CALR, CAMLG, CAMTA1, CAP1, CAPNS1, CASP8AP2, CASQ1, CAST, CAT, CAVIN1, CAVIN2, CCDC191, CCDC22, CCDC7, CCDC88C, CCDC9, CCNG2, CCT2, CCT7, CDC42BPA, CDC73, CDK12, CDK18, CDK5R2, CDK8, CDYL, CEBPZ, CELF3, CELSR2, CEP170B, CEP350, CERS2, CERS4, CGGBP1, CGN, CHD1L, CHD2, CHD4, CHD5, CHD6, CHD8, CHGA, CHGB, CHMP2A, CHN2, CIPC, CKB, CLCN6, CLIP2, CLIP3, CLOCK, CLPB, CLSTN1, CLTA, CMYA5, CNGA3, CNN1, CNN3, CNOT3, CNTN2, COG4, COL12A1, COL1A2, COL27A1, COL4A1, COL6A2, COL7A1, COLEC12, COPB1, COPS4, COQ7, COX4I1, COX5B, COX7A2L, CPAP, CPXM1, CRIM1, CRTC1, CRYAB, CSDE1, CSH1, CSH2, CSMD1, CSRP2, CTBS, CTNNA1, CTNNA2, CTNND2, CTSA, CTSB, CYC1, CYP46A1, DAAM2, DAG1, DARS1, DAZAP2, DCHS1, DCTN3, DDX10, DDX18, DDX24, DDX27, DDX3Y, DDX5, DDX50, DEPDC1B, DES, DHCR24, DIXDC1, DKK3, DLD, DLG1, DLG2, DLG3, DLG4, DLST, DMD, DNAH11, DNAJA1, DNAJA2, DNAJB1, DNAJB11, DNAJB6, DNAJC7, DNAJC8, DNM2, DNTTIP2, DOCK1, DOCK2, DOCK6, DPYD, DSP, DTX2, DUSP10, DVL3, DYNC1H1, DYNC1I2, DYNC2H1, DYRK1A, DZIP3, EBI3, ECI2, ECM1, EDEM1, EEF1A1, EEF1A2, EEF1B2, EEF1D, EEF1G, EEF2, EFEMP1, EHBP1, EIF2A, EIF3A, EIF3B, EIF3C, EIF3G, EIF3L, EIF4G2, EIF4G3, EIF5A, ELAC2, ELAVL3, ELP1, EMC2, ENO1, EPB41L2, EPB41L3, EPHB4, EPS8, EPS8L2, ERBIN, ERC1, ERMN, ETAA1, ETNK1, EWSR1, EXOC4, EXOC5, EXOC6, EXOC7, EXOSC10, EXPH5, FAABTP, FABP3, FABP4, FABP5, FANCM, FBXL5, FCGBP, FDFT1, FEZ1, FEZ2, FGB, FHL3, FHL5, FILIP1, FKBP2, FLI1, FLII, FLNB, FLNC, FLOT1, FMN2, FMNL2, FMR1, FNBP1, FNBP1L, FNBP4, FOCAD, FRMPD2, FTL, FTSJ3, FUNDC2, FUS, FYCO1, GABRA1, GABRD, GALE, GALNT5, GAP43, GAPDH, GAR1, GAS7, GATM, GCC1, GCC2, GCN1, GDI1, GFAP, GHITM, GIGYF1, GIGYF2, GIT1, GKAP1, GLIPR1, GLOD4, GLRX3, GNA11, GNAI1, GNAI2, GNAO1, GNAS, GNB5, GOLGA3, GOLGA4, GOLGB1, GOLIM4, GORASP2, GOSR1, GPI, GPR37L1, GPS1, GPSM1, GPSM2, GPSM3, GPX3, GRB2, GRINA, GRK4, GSN, GTF3C1, HADHB, HARS1, HAX1, HBA2, HCFC1, HCLS1, HDAC1, HDAC10, HDAC2, HDAC6, HDGFL3, HDLBP, HECTD1, HECW1, HECW2, HERPUD1, HGS, HIP1R, HIPK1, HIPK2, HIPK3, HIVEP1, HIVEP2, HK1, HLA-A, HLA-B, HLA-C, HLA-E, HMGB2, HMGXB4, HNRNPA1, HNRNPA2B1, HNRNPC, HNRNPD, HNRNPDL, HNRNPF, HNRNPK, HNRNPL, HNRNPR, HNRNPU, HPCAL4, HSPA1A, HSPA1B, HSPA2, HSPA4L, HSPA5, HSPA8, HSPA9, HSPB1, HSPB2, HSPD1, HSPG2, HSPH1, HTATSF1, HYOU1, HYPK, IARS1, ICAM5, IDH1, IFT122, IFT172, IFT57, IFT88, IGF1R, IGFBP5, IK, IL13RA1, IL32, IL4R, ILF3, ILK, IMMT, ING4, ING5, INSR, INSRR, IPO7, ISL1, ITGA5, ITGA6, ITGAE, ITGB1, ITGB4, ITPRID2, ITSN2, JCHAIN, JMY, JUN, KAT5, KAT6A, KATNIP, KDM1A, KDM6B, KHDC4, KHSRP, KIAA0513, KIAA0930, KIAA1217, KIF17, KIF1A, KIF1C, KIF3B, KIF5A, KIF5B, KIF5C, KIFAP3, KIFC2, KLC1, KLF10, KLF4, KLHL28, KMT2A, KMT2C, KMT5B, KPNA1, KPNA3, KPNA4, KPNB1, KRR1, KRT15, KRT18, KRT20, KRT8, KTN1, LAMA3, LAMA4, LAMB1, LAMB2, LAMB3, LAMC1, LAP3, LAPTM5, LASP1, LDB3, LENG8, LGALS3, LGTN, LIMS1, LIMS2, LIN9, LMNA, LMNB1, LMO4, LPCAT3, LRP1, LRP10, LRP4, LRPAP1, LRRC4B, LRRFIP2, LTBP1, LTBP3, LTBP4, LTF, LUC7L3, LZTS2, MAD1L1, MADD, MAGI3, MAP1A, MAP1B, MAP2K7, MAP3K5, MAP4K3, MAP4K4, MAP7, MAPK8IP2, MAPK8IP3, MAPKAPK2, MARCHF6, MARK2, MATR3, MAZ, MBD5, MBP, MCAM, MCRS1, MDM2, ME2, MED14, MEGF8, METAP2, MGRN1, MIB1, MICAL1, MICALL1, MIER1, MITF, MKI67, MMRN2, MOG, MORF4L2, MORN2, MPHOSPH8, MPHOSPH9, MPZL1, MRPL47, MRPS27, MRTFB, MS4A12, MSRA, MT-CO2, MT-ND1, MT-ND5, MT-ND6, MT2A, MT3, MTHFD1, MTHFR, MTOR, MTRF1L, MTX2, MUC13, MUC2, MUC4, MUC5B, MYBL2, MYCBP2, MYH1, MYH10, MYH11, MYH14, MYH2, MYH7, MYH7B, MYH9, MYLK, MYO10, MYO18A, MYO1D, MYT1L, NACA, NAIP, NAP1L1, NAP1L4, NAP1L5, NAPA, NAPB, NASP, NBPF14, NCAM2, NCK1, NCK2, NCKAP1, NCOA3, NCOA4, NCOA6, NCOR1, NDFIP1, NDRG2, NDST2, NDUFB7, NDUFS5, NDUFS8, NECAB1, NEFL, NEFM, NELFB, NELL1, NELL2, NEMF, NET1, NF2, NFASC, NFIX, NFX1, NID1, NIN, NKTR, NMT2, NONO, NOP53, NOTCH2, NPM1, NPM3, NRCAM, NRDC, NRXN1, NUCB1, NUCB2, NUCLEOLIN, NUMBL, NUP153, NUP58, NUP98, OCLN, OGA, OGFR, OGT, OLFM1, OLIG2, OPA1, OPTN, OS9, OSBPL11, OSR1, OSTF1, OTUB1, OXCT1, OXR1, P4HA1, P4HB, PA2G4, PABPC1, PACSIN1, PACSIN2, PAK2, PALS1, PANX2, PAPSS1, PARP4, PARVA, PARVB, PATJ, PBRM1, PBX1, PBXIP1, PCBP2, PCDH1, PCM1, PCMT1, PCSK2, PCYT1A, PCYT1B, PDCD6IP, PDHA1, PDIA3, PDIA6, PDK2, PDLIM5, PDPK1, PEX5, PFAS, PHF12, PHF2, PHLPP1, PI16, PI4KB, PIAS1, PICALM, PIEZO1, PIGR, PIK3CB, PIK3R1, PILRA, PIN1, PISD, PKD1L2, PKD2, PKM, PKP1, PKP2, PLCB1, PLEKHB2, PLEKHG3, PLEKHH1, PLEKHO1, PLPP3, PLPPR4, PML, PMP2, PNLIP, PNN, PNPLA2, POLD2, POLR2A, POLR2D, POU2F1, POU2F2, PPFIA1, PPFIA4, PPIG, PPL, PPM1F, PPP1R13B, PPP1R16B, PPP1R9A, PPP1R9B, PPP2R3A, PPP5C, PPP6R1, PRDM15, PRDX5, PREP, PRICKLE1, PRKACA, PRKAG2, PRKAR1A, PRKAR2A, PRKDC, PRNP, PRPF3, PRPF40A, PRPF8, PRRC2A, PRRC2C, PSAP, PSAT1, PSMA3, PSMC6, PSMD1, PSMD12, PSMD4, PSME3, PSME3IP1, PTMA, PTN, PTPN11, PTPN13, PTPN23, PTPRF, PTPRN, PUM1, PUM2, PYCR2, RAB11FIP4, RAB3A, RAB6B, RABEP1, RACK1, RAD23B, RAD50, RALBP1, RANBP10, RANBP2, RANBP9, RASGRF1, RASGRP2, RB1, RBBP5, RBBP6, RBFOX1, RBM23, RBM27, RBM5, RBPJL, RBPMS, RCHY1, RCN3, RDX, REPS2, RFX2, RFX3, RGL2, RGPD8, RGS3, RGS6, RIF1, RIN1, RIPK1, RLIM, RNASE1, RND3, RNF111, RNF2, RNF4, RNF40, RNF41, RNPS1, ROCK1, ROCK2, RPL14, RPL17, RPL19, RPL22, RPL31, RPL32, RPL35, RPL5, RPL6, RPL7A, RPL9, RPS15, RPS15A, RPS19, RPS2, RPS23, RPS25, RPS27, RPS3, RPS3A, RPS6, RPS6KB1, RPS7, RPSA, RRAGD, RRBP1, RRP8, RSPH3, RTF1, RTL8C, RTN1, RTN3, RYBP, RYR2, S100A10, SAFB, SAFB2, SART1, SART3, SATB1, SBDS, SCAMP4, SCG2, SCG3, SCN1B, SCOC, SCRIB, SDC2, SDCBP, SDK1, SEC31A, SEC62, SEPHS1, SEPTIN2, SEPTIN4, SERPINB6, SERPINE2, SERTAD2, SESTD1, SETDB1, SF3A1, SF3A3, SF3B2, SFN, SFPQ, SFTPD, SGCE, SGK1, SGTA, SH3BP4, SH3BP5, SH3GLB1, SH3RF1, SH3RF2, SHANK3, SHC1, SHISA5, SHMT2, SHROOM2, SIN3A, SIPA1L1, SIPA1L2, SKIC3, SLC13A3, SLC25A1, SLC25A3, SLC25A6, SLC4A10, SLC4A1AP, SLC8A1, SLMAP, SMARCA1, SMARCA2, SMARCA5, SMARCC2, SMARCD3, SMARCE1, SMC2, SMC3, SMC4, SMC6, SNAP25, SNAP29, SNCG, SNRNP70, SNRPA, SOCS3, SOD1, SOD2, SORBS1, SORBS2, SORBS3, SP1, SPAG5, SPARC, SPARCL1, SPATS2L, SPECC1, SPOCK1, SPRY2, SPTB, SPTBN4, SPTLC1, SQSTM1, SRCIN1, SREBF2, SREK1, SRGAP2, SRP14, SRP72, SRPK2, SRPRB, SRRM2, SRRT, SRSF11, SRSF2, SS18, SSH2, SSR2, SSX2IP, ST14, ST7, STAT6, STAU1, STIP1, STK10, STMN4, STOML2, STRN3, STX17, STX1A, STX1B, STX5, SUCLG2, SUGP2, SUPT20H, SUPT4H1, SV2A, SVIL, SYNE2, SYNJ1, SYNJ2, SYNM, SYNPO, SYVN1, TAB2, TADA3, TAF15, TAGLN, TAGLN2, TALDO1, TBC1D3, TBCA, TBX2, TCERG1, TCF21, TCIRG1, TDG, TDO2, TDRD7, TEKT3, TENM2, TERF2IP, TF, TFE3, TFEB, TFIP11, TGFB1I1, TGM4, TIAL1, TIAM1, TINAGL1, TINF2, TJP1, TJP2, TKT, TLN1, TMEM120A, TMX1, TNC, TNIP2, TNKS, TNKS2, TNPO2, TNRC6A, TOP2B, TP53BP2, TPM1, TPM2, TPM3, TPM4, TPR, TRAP1, TRIM14, TRIM16, TRIM23, TRIM3, TRIM45, TRIM50, TRIM9, TRIO, TRIP10, TRIP11, TRIP12, TSC2, TSPAN7, TSPYL1, TSPYL4, TTC1, TTC14, TTC3, TTR, TUB, TUBA1C, U2AF2, U2SURP, UACA, UBA52, UBE2E1, UBE2I, UBE2Q1, UBOX5, UBTF, UGGT1, UGP2, UNC13A, UNC13B, UNC13C, UPF2, UPF3A, UPF3B, UQCRB, UQCRFS1, USF2, USP11, UTRN, VAMP2, VAPB, VAV2, VCAN, VCL, VCP, VGF, VIM, VPS13C, VWA8, VWF, WAC, WARS1, WASF3, WASHC4, WBP2, WFS1, WNK1, WNK2, XDH, XPO7, YAP1, YKT6, YTHDF2, YWHAB, YWHAE, YWHAQ, ZBTB11, ZBTB4, ZBTB5, ZC3H3, ZCCHC14, ZFHX3, ZFHX4, ZFP36L1, ZFR, ZHX1, ZMIZ1, ZMYM2, ZNF106, ZNF135, ZNF234, ZNF236, ZNF28, ZNF398, ZNF410, ZNF423, ZNF506, ZNF527, ZNF532, ZNF587, ZNF597, ZNF621, ZNF622, ZNF655, ZNF91, ZPR1, ZSWIM8, ZWINT, ZYX

Column: pgen.1000414.s003.xls-All_longevity_homologs-symbol
Caption: interacting proteins that show significant expression changes in aging human muscle are shown in **Table S3**  Significant expression changes in genes encoding Longevity Network proteins.(0.19 MB XLS)  Click here for additional data file
Genes (223): ABCC11, ABCC12, ABCC5, ACO2, AKT1, AKT2, AKT3, AMT, AOX1, ARHGEF3, ATP1A1, ATP1A2, ATP1A3, ATP1A4, ATP5MG, ATP5PB, ATP6V0A1, ATP6V0A4, ATP6V1H, BRD1, BRPF1, BRPF3, CADPS, CADPS2, CAT, CCDC22, CDC6, CDK8, CEBPA, CERS2, CERS3, CERS4, CERS5, CNGA1, CNGA2, CNGA3, CNN1, CNN2, CNN3, COQ7, COX4I1, COX4I2, COX5B, CRISP1, CRISP2, CRISP3, CYC1, DNASE2B, DPYD, DUSP10, DYNC2H1, EDEM1, EEF1A1, EEF1A2, EEF1G, EIF5A, EIF5A2, FABP3, FABP4, FABP5, FABP7, FEZ1, FEZ2, FLNA, FLNB, FLNC, GALE, GCK, GCN1, GHR, GHRHR, GLIPR1, GNA11, GNA14, GNAI1, GNAI2, GNAI3, GNAO1, GNAQ, GNAT1, GNAT2, GNAZ, HDAC1, HDAC10, HDAC2, HDAC6, HK1, HK2, HK3, HSD17B14, HSPA9, IDH1, IDH3A, IFT122, IFT172, IFT57, IGF1R, ILK, INSR, INSRR, KIF17, KRAS, LARS2, LDB3, LRP10, LRP3, MAP2K7, MOCS3, MPHOSPH8, MRPL47, MSRA, MTOR, NDUFB7, NDUFS8, NET1, NR1H2, NR1H3, NUP98, OPA1, OVOL1, OVOL2, PAPSS1, PAPSS2, PARVA, PARVB, PCMT1, PCSK2, PCYT1A, PCYT1B, PDLIM5, PDPK1, PHLPP1, PI16, PI4KB, PIK3CA, PIK3CB, PIK3CD, PIK3CG, PLAU, PLEKHH1, PMP2, POU1F1, POU2F3, PRKACA, PRKACB, PRKACG, PRKAG1, PRKAG2, PRKAG3, PRKG1, PRKX, PROP1, RAB10, RABEPK, RANBP10, RANBP9, RASGEF1A, RASGEF1B, RASGEF1C, RBBP5, RBPMS, RFX1, RFX2, RFX3, RHAG, RHBG, RHCE, RHCG, RHD, RNF5, RPL31, RPL6, RPS25, RPS6KB1, RRAGA, RRAGB, RRAGC, RRAGD, RRAS, RRAS2, RRP8, SGK1, SGK2, SGK3, SH3RF1, SH3RF2, SHC1, SIRT1, SLC13A1, SLC13A2, SLC13A3, SLC13A4, SLC13A5, SLC25A3, SLC25A32, SLC7A4, SOD1, SOD2, ST7, STX1A, STX1B, SUPT4H1, SYNJ1, SYNJ2, TAGLN, TAGLN2, TAGLN3, TERT, TIAL1, TP53, TP63, TP73, TPR, TRIM9, TRIT1, TUB, TULP1, TULP3, UCHL5, UGP2, UNC13B, UQCRFS1, XDH

Column: pgen.1000414.s003.xls-Homlogs_in_core_network-symbol
Genes (159): ABCC5, ACO2, AKT1, AKT2, AKT3, AMT, AOX1, ARHGEF3, ATP1A1, ATP1A2, ATP1A3, ATP5PB, ATP6V0A1, ATP6V0A4, ATP6V1H, BRD1, BRPF1, BRPF3, CADPS, CADPS2, CAT, CCDC22, CDK8, CERS2, CERS4, CNGA3, CNN1, CNN3, COQ7, COX4I1, COX5B, CRISP2, CYC1, DPYD, DUSP10, DYNC2H1, EDEM1, EEF1A1, EEF1A2, EEF1G, EIF5A, EIF5A2, FABP3, FABP4, FABP5, FEZ1, FEZ2, FLNB, FLNC, GALE, GCN1, GHR, GLIPR1, GNA11, GNAI1, GNAI2, GNAI3, GNAO1, GNAQ, GNAZ, HDAC1, HDAC10, HDAC2, HDAC6, HK1, HK2, HSPA9, IDH1, IDH3A, IFT122, IFT172, IFT57, IGF1R, ILK, INSR, INSRR, KIF17, LDB3, LRP10, MAP2K7, MOCS3, MPHOSPH8, MRPL47, MSRA, MTOR, NDUFB7, NDUFS8, NET1, NR1H2, NUP98, OPA1, PAPSS1, PAPSS2, PARVA, PARVB, PCMT1, PCSK2, PCYT1A, PCYT1B, PDLIM5, PDPK1, PHLPP1, PI16, PI4KB, PIK3CB, PLEKHH1, PMP2, PRKACA, PRKAG1, PRKAG2, PRKX, RAB10, RANBP10, RANBP9, RASGEF1B, RBBP5, RBPMS, RFX1, RFX2, RFX3, RHD, RPL31, RPL6, RPS25, RPS6KB1, RRAGA, RRAGD, RRP8, SGK1, SGK3, SH3RF1, SH3RF2, SHC1, SIRT1, SLC13A1, SLC13A3, SLC25A3, SLC25A32, SOD1, SOD2, ST7, STX1A, STX1B, SUPT4H1, SYNJ1, SYNJ2, TAGLN, TAGLN2, TAGLN3, TIAL1, TPR, TRIM9, TUB, TULP3, UCHL5, UGP2, UNC13B, UQCRFS1, XDH

Column: pgen.1000414.s003.xls-Primary_interactors-symbol
Genes (521): AASS, ABCE1, ABLIM1, ABLIM2, ABR, ACAA2, ACADM, ACLY, ACOX2, ACTA2, ACTB, ACTG1, ACTN4, ADD1, ADD3, AGAP4, AGPAT1, AHCTF1, AHR, AKAP1, AKAP12, ALAS1, ALDH6A1, ALDOC, ANKRA2, ANP32A, ANP32B, ANXA1, ANXA2, ANXA6, AP2B1, APBA2, APBB3, APLP2, APOE, APPL1, ARCN1, ARF1, ARFGAP2, ARHGAP32, ARHGAP35, ARHGDIA, ARHGEF10, ARHGEF11, ARID1A, ASPH, ATF4, ATM, ATP2A2, ATP5F1A, ATP5F1B, ATP5PD, ATP5PF, ATXN2L, BAG1, BAG3, BCCIP, BCL2L1, BECN1, BHLHE41, BLTP1, BMPR1A, C1QBP, C1S, C3, CA11, CALD1, CALM1, CAMSAP1, CAMTA1, CAP1, CAST, CAVIN1, CCDC88C, CCNDBP1, CCNG1, CCNT2, CCPG1, CCSER2, CDC14B, CDK16, CDK9, CDR2, CEP170B, CEP350, CGGBP1, CHMP2A, CLCN6, CLIP3, CLMN, CLOCK, CLPB, CLSTN1, CLTA, CLU, CNOT12, CNOT2, CNOT4, CNTN2, COL12A1, COL3A1, COL5A3, COPS5, CPSF1, CREBBP, CRIM1, CRIP2, CRYAB, CS, CSRP2, CTNNBIP1, CTNND2, CWF19L2, DAAM2, DAG1, DCLK1, DDX17, DDX18, DDX24, DDX27, DDX42, DDX5, DENR, DICER1, DLD, DLG2, DLST, DMD, DMTF1, DNAJB6, DNAJC15, DNAJC7, DNER, DOCK6, DPYSL2, DSP, DYNC1H1, DZIP3, ECI2, EEF1D, EFEMP1, EIF3G, EIF4B, EMC2, ENO2, EPB41L3, EPN2, ERBIN, ETS2, ETV6, EWSR1, EXOSC10, F13A1, FAABTP, FAM13C, FBLN5, FBN1, FEZ1, FILIP1, FKBP5, FLNB, FLOT2, FMNL2, FNBP1L, FNBP4, FTL, FUBP3, FUNDC2, FXR2, GARRE1, GCC1, GCSH, GHITM, GLUL, GNAS, GOLGA2, GOLGB1, GORASP2, GOSR1, GOT2, GPM6B, GPR155, GPS1, GRB2, GRIN1, GRIPAP1, GRN, GRSF1, GSN, GTF2E1, GTF2I, H1-0, H3-3A, HADHB, HDAC9, HDLBP, HERC2, HERPUD1, HGS, HIGD1A, HMGB2, HNRNPA1, HNRNPA2B1, HNRNPD, HNRNPDL, HNRNPM, HNRNPR, HNRNPU, HSPA1A, HSPA1B, HSPA2, HSPA4, HSPA4L, HSPA8, HSPB1, HSPB2, HSPD1, HYPK, IDI1, IL13RA1, IL4R, IMMT, ING4, ING5, IQGAP1, IQGAP2, IRAK1, ITGB1, ITGB4, ITM2B, JCHAIN, KAT6A, KAT7, KCNJ16, KHDC4, KHSRP, KIAA1217, KLF10, KLHL24, KLHL28, KMT2C, KMT5B, KRT15, LAMB3, LAMC2, LAMP2, LASP1, LGTN, LIMS2, LRP1B, LRPPRC, LRRFIP2, LTBP4, LTF, LUC7L3, MAP1B, MAP3K5, MAP4K3, MAP4K4, MAPK8IP3, MAPKAPK2, MARK2, MAT2B, MCM2, MCM3, MDC1, ME2, MED19, MEIS1, MGAT4B, MKRN1, MLF1, MORF4L2, MPHOSPH8, MRPL47, MRPL57, MRPS14, MRPS15, MRPS27, MS4A6A, MSH3, MT-ND1, MT2A, MTRF1, MTRF1L, MTX2, MYBPC1, MYC, MYH11, MYH9, NAMPT, NAPA, NAPB, NASP, NCOA3, NCOA6, NDRG2, NDST2, NDUFS1, NDUFS5, NEXN, NFATC1, NFATC3, NFKB1, NFX1, NKTR, NMT2, NOP53, NPM3, NRAP, NT5DC1, NUCB1, NUCLEOLIN, NUP133, NUP153, NUP58, NUP62, NUP98, OCIAD1, OGT, OTUB1, OXCT1, OXR1, PA2G4, PABPC1, PACS1, PACSIN2, PATJ, PCDHGA12, PDE4B, PDHA1, PDK2, PEA15, PERP, PFAS, PIAS1, PIK3C2A, PIK3R1, PILRA, PKD2, PKM, PLEKHA6, PLEKHB1, PMP22, POGZ, POLD2, POLR2A, POM121, POU2F1, PPFIA1, PPP1CB, PPP1CC, PPP1R13B, PRDM2, PRDX3, PRDX5, PRICKLE2, PRKAB1, PRKAR2A, PRNP, PRPF3, PRRC2C, PSAT1, PSMD12, PTGES2, PTMA, PTPN23, PTPRA, PTPRS, PUM1, RAB1A, RAB3A, RABEP1, RALBP1, RANBP2, RASGRP2, RBBP6, RBM5, RGS3, RIN1, RIOK2, RLF, RNASE1, RNF10, RNF19A, RNF40, RNF6, RPL12, RPL17, RPL19, RPL22, RPL3, RPL35, RPL8, RPL9, RPS21, RPS27, RPS27A, S100A10, SAFB2, SAP18, SART3, SCAMP4, SCD, SCG2, SCOC, SDCBP, SEC23IP, SEC24C, SEC31A, SEPTIN2, SERINC2, SERPINE2, SESTD1, SF3A1, SF3B2, SGK3, SH3KBP1, SH3RF1, SIN3A, SIPA1L2, SIRPA, SLC25A6, SMARCA1, SMARCD3, SNCG, SNRNP200, SNRNP70, SNRPA, SNX5, SON, SRC, SREBF2, SRRM2, SRRT, SRSF2, SSH2, SSNA1, STK4, STX1A, STX5, SUCLG2, SUGP2, SYAP1, SYNPO, SYNPO2, SYTL2, SYVN1, TAB2, TADA3, TALDO1, TCF21, TERF2, TERF2IP, TF, TFEB, TIMM44, TIMP3, TINF2, TJP2, TMBIM4, TMEM120A, TNFAIP8, TNRC6A, TOLLIP, TPI1, TPM3, TPM4, TRAK1, TRAK2, TRIM23, TRIM50, TRIP10, TRIP6, TRMT112, TSPAN7, TTN, TTR, TUBB, TULP4, TXN, TXNIP, TXNL1, U2SURP, UAP1, UBA2, UBE2E1, UBP1, UIMC1, UPF3A, UQCRB, USF2, USO1, USP11, USP22, VAPB, VCL, VIM, VPS39, VWA8, WARS1, WNK1, WSB1, XAB2, XPO6, YWHAB, YWHAQ, ZBTB4, ZBTB5, ZDHHC8, ZFHX3, ZFP36L1, ZMAT3, ZNF226, ZNF253, ZNF398, ZNF526, ZNF655, ZNF91, ZSWIM8, ZYX

Column: pgen.1000414.s002.xls-Sheet1-PROTEIN_A
Caption: network ultimately consists of a total of 3,271 binary connections between the 2,338 proteins (**Table S2**)  Longevity Interaction Network.(0.20 MB XLS)  Click here for additional data file
Genes (164): ABCC5, ACO2, AKT1, AKT2, AKT3, AMT, AOX1, ARHGEF3, ATP1A1, ATP1A2, ATP1A3, ATP5PB, ATP6V0A1, ATP6V0A4, ATP6V1H, BRD1, BRPF1, BRPF3, CADPS, CADPS2, CAT, CCDC22, CDK8, CERS2, CERS4, CERS6, CNGA3, CNN1, CNN3, COQ7, COX4I1, COX5B, CRISP2, CYC1, DPYD, DUSP10, DYNC2H1, EDEM1, EEF1A1, EEF1A2, EEF1G, EIF2A, EIF5A, EIF5A2, FABP3, FABP4, FABP5, FEZ1, FEZ2, FLNB, FLNC, GALE, GCN1, GHR, GLIPR1, GNA11, GNAI1, GNAI2, GNAI3, GNAO1, GNAQ, GNAZ, HDAC1, HDAC10, HDAC2, HDAC6, HK1, HK2, HSPA9, IDH1, IDH3A, IFT122, IFT172, IFT57, IFT88, IGF1R, ILK, INSR, INSRR, KIF17, LDB3, LRP10, MAP2K7, MOCS3, MPHOSPH8, MRPL47, MSRA, MTOR, NDUFB7, NDUFS8, NET1, NR1H2, NUP98, OPA1, PAPSS1, PAPSS2, PARVA, PARVB, PCMT1, PCSK2, PCYT1A, PCYT1B, PDLIM5, PDPK1, PHLPP1, PI16, PI4KB, PIK3CB, PLEKHH1, PMP2, PRKACA, PRKAG1, PRKAG2, PRKX, RAB10, RANBP10, RANBP9, RASGEF1B, RBBP5, RBPMS, RFX1, RFX2, RFX3, RHD, RPL31, RPL6, RPS25, RPS6KB1, RRAGA, RRAGD, RRP8, SGK1, SGK3, SH3RF1, SH3RF2, SHC1, SIRT1, SLC13A1, SLC13A3, SLC25A3, SLC25A32, SOD1, SOD2, ST7, STX1A, STX1B, SUPT4H1, SYNJ1, SYNJ2, TAGLN, TAGLN2, TAGLN3, TIAL1, TPR, TRIM9, TUB, TULP3, UCHL5, UGP2, UNC13A, UNC13B, UQCRFS1, XDH, ZNF622
